Source: Rummagene, which extracts columns of genes from supplementary tables. Genes are given as human symbols even where the study used another organism, and not in the table's order.

Genes (64): ASXL1, BCOR, BCORL1, BRAF, CALR, CBL, CD38, CEBPA, CHEK2, CRLF2, CSF3R, CUX1, DDX41, DNMT3A, ETNK1, ETV6, EZH2, FCRL5, FLT3, GATA1, GATA2, GNB1, GPRC5D, IDH1, IDH2, IKZF1, IL7R, JAK1, JAK2, KIT, KRAS, MPL, MYC, NF1, NOTCH1, NPM1, NRAS, PAX5, PHF6, PIGA, PPM1D, PRPF8, PTPN11, RAD21, RUNX1, SETBP1, SF3B1, SLAMF7, SMC1A, SMC3, SRSF2, STAG2, STAT3, STAT5A, STAT5B, SUZ12, TET2, TNFRSF17, TP53, U2AF1, UBA1, UBTF, WT1, ZRSR2
Column: mmc11.xlsx-Sheet1-Unnamed_3

Genes (620): ABCA13, ABCA2, ABHD16A, ABI1, ABI2, ABL1, ABL2, ACSL6, ACTR3B, ADAMTS19, ADGRG7, AFDN, AFF1, AFF4, AFP, AGMO, AHI1, AIG1, AK7, AKAP11, AKAP13, ALAS2, ALK, ANGPT1, ANKRD18B, ANKRD28, ANLN, ANO10, AP2A2, ARF3, ARHGAP26, ARHGEF12, ARHGEF17, ARID1B, ARL13A, ASAP1, ASXL1, ASXL2, ATF7IP, ATG16L2, ATP1B4, ATP5PO, ATP6V0E1, ATRN, ATRX, BACH2, BAZ2A, BCL11A, BCL11B, BCL2, BCL3, BCL6, BCL9, BCOR, BCR, BDP1, BICD2, BIN2, BIRC6, BMP2K, BRAF, BRD9, BRK1, BST1, BZW2, C3, C8orf76, CAPRIN1, CAPZA2, CASK, CASP8AP2, CBFA2T3, CBFB, CBL, CCDC12, CCDC28A, CCDC6, CCDC88C, CCND3, CCNG2, CCNJL, CD164, CD24, CD274, CD74, CD99, CDK2, CDK5RAP2, CDK5RAP3, CDK6, CDKN2A, CEBPD, CEBPE, CELSR3, CEMIP2, CENATAC, CENPC, CENPK, CEP170B, CEP43, CEP85L, CHD1, CHD6, CHIC2, CHMP1A, CHST11, CIITA, CIP2A, CLCA2, CLIC5, CLINT1, CLIP2, CMC1, CNTNAP3B, CNTRL, COL12A1, COL1A1, COLQ, COPB2, COXFA4, CPSF6, CRCP, CREBBP, CREBRF, CRLF2, CSF1R, CSMD1, CSNK2A2, CT45A2, CT45A3, CTBP1, CTNNB1, CUL1, CUX1, DAB2IP, DBX1, DCAF12, DCP2, DDC, DDX10, DDX3X, DDX6, DEK, DENND1A, DGKG, DNAAF11, DNM2, DPP6, DPY19L1, DSCAML1, DTD1, DUSP10, DUX4, EBF1, EDF1, EDIL3, EEF1G, EGFL7, EGFR, ELF4, ELL, ELMO1, EMILIN2, ENTPD4, ENTPD5, EP300, EPOR, EPS15, ERC1, ERCC6L2, ERG, ERP29, ERVK3-1, ERVW-1, ESRRB, ESYT2, ETV6, EVX1, FAM111A, FAM133B, FBRSL1, FCHSD1, FEN1, FER, FGF13, FGFR1, FGFR1OP2, FGFR3, FGFRL1, FIGNL1, FIP1L1, FKBP15, FLNA, FLT3, FNBP1, FNDC3B, FOXK2, FOXO3, FOXO4, FRG2B, FRK, FRYL, FUS, FXR1, FXYD6, GAPVD1, GAS7, GATA1, GATA2, GATAD2A, GET4, GIT2, GLIS2, GMPS, GNAQ, GNG7, GOLGA4, GOLGB1, GOSR1, GOT1, GPHN, GPR119, GPR141, GRB10, GRHPR, GRM3, GTF2I, GUSB, HABP4, HACL1, HARS2, HBA1, HECW1, HELLS, HEPACAM2, HERC3, HIF1A, HINT2, HIP1, HLF, HMBOX1, HMGA2, HMGB3, HNRNPH1, HOOK3, HOXA10, HOXA11, HOXA13, HOXA7, HOXA9, HOXB9, HOXD11, HOXD13, HSP90AB1, IGH, IGL, IKZF1, IL2RB, IL3, IL7R, IMMP2L, IRF2BP2, IRF4, IRS4, ITPR3, JAK2, KANK1, KAT6A, KAT6B, KCNK17, KDM2B, KDM5A, KIAA1549L, KIF3B, KIF5B, KIF6, KIT, KMT2A, KMT2C, KMT2D, KNL1, KSR1, KSR2, L3MBTL3, LAMB1, LAMC3, LASP1, LCP1, LEF1, LEUTX, LHX2, LMAN2, LMBRD1, LMO1, LNP1, LPP, LPXN, LRBA, LRRFIP1, LSM14A, LTBP1, LY6G5C, LYL1, LYN, MACROD1, MAD1L1, MAEA, MALT1, MAML2, MAML3, MAP1A, MAP3K1, MAP3K5, MAP4, MATR3, MBNL1, MBTD1, MECOM, MED12, MEF2C, MEF2D, MESD, METRNL, MGMT, MKLN1, MLF1, MLLT1, MLLT10, MLLT11, MLLT3, MLLT6, MN1, MNX1, MPRIP, MRTFA, MSI2, MSL2, MTAP, MTCP1, MTREX, MYB, MYBL1, MYC, MYH11, MYO18A, MZF1, NABP1, NBEA, NCKIPSD, NCOA2, NCOA3, NCOA5, NCOA6, NCOR1, NCOR2, NDE1, NEBL, NFKB2, NHERF1, NID2, NIN, NIPBL, NKAIN2, NKX2-1, NKX2-5, NOL4L, NONO, NOTCH1, NPM1, NPR2, NR3C1, NR6A1, NRBP2, NRIP1, NRN1, NSD1, NSD3, NSMCE2, NTRK3, NUDCD1, NUMA1, NUP153, NUP188, NUP214, NUP98, NUTM1, OBP2B, OFD1, OLR1, ONECUT1, OOEP, P2RY8, PAGE2B, PAPOLA, PAX5, PBX1, PCBP2, PCM1, PCMTD1, PDCD1LG2, PDE4DIP, PDE9A, PDGFRA, PDGFRB, PDS5A, PER1, PHF23, PICALM, PIK3AP1, PIM1, PLAG1, PLAGL1, PML, PNPLA1, POLB, POLR2E, POU1F1, PRDM14, PRDM16, PRDX4, PRKAA1, PRKAR1A, PRKAR1B, PRKG2, PRRC1, PRRC2B, PRRX2, PSD3, PSIP1, PSPH, PTK2B, PTPN2, PTPRK, PTPRR, RAB21, RABEP1, RAC1, RAD51B, RAF1, RALGDS, RALGPS1, RANBP17, RANBP2, RARA, RB1, RBM10, RBM15, RBM3, RBM6, RCAN1, RCSD1, RET, RFTN1, RFX3, RHOXF2, RIC3, RNF180, RNF213, RNF217, RNF38, ROS1, RPN1, RUNDC3B, RUNX1, RUNX1T1, RYK, SARNP, SART3, SATB1, SCIN, SDK1, SEC16A, SEC31A, SENP6, SENP7, SEPTIN11, SEPTIN6, SERINC3, SET, SETBP1, SETD2, SETD5, SETMAR, SGK1, SH3D19, SH3GL1, SHB, SIK3, SIN3A, SKI, SKP1, SLC12A9, SLC29A1, SLC4A7, SLCO3A1, SMAP1, SMARCA2, SMARCC1, SMC4, SMU1, SNX14, SNX2, SNX29, SORBS2, SP2, SPAG9, SPECC1, SPRY1, SPTBN1, SQSTM1, SS18, SSBP2, STAG2, STAT5B, STIM1, STIM2, STK3, STRN3, SUPT3H, SYK, TAB2, TAF15, TAF3, TAF8, TAL2, TBC1D15, TBL1XR1, TCF3, TCL1A, TENM1, TERT, TET1, TEX10, TFE3, TFG, TGFB1, TGFBR2, THADA, TLX1, TLX3, TMEM14B, TMEM245, TMEM40, TMEM52B, TMPRSS9, TNIP1, TNKS2, TNRC18, TOP1, TP53, TP53BP1, TP63, TPM3, TPR, TRA, TRA2A, TRB, TRD, TRG, TRIM24, TRIM28, TRIP11, TRMT2B, TRPC6, TRPS1, TRPV2, TTC33, TTYH3, TYK2, UBAP1, UBASH3B, UBLCP1, UGCG, UQCRC1, USP15, USP16, USP25, USP42, USP46, USP9X, UTRN, UTY, UVSSA, VHL, VILL, VLDLR, VPS13B, WDR48, WIPI2, XIAP, XKR3, XPA, YIPF5, YTHDF2, ZBTB16, ZBTB47, ZBTB5, ZBTB7A, ZC3HAV1, ZCCHC7, ZDHHC13, ZFP36L2, ZFP64, ZFPM2, ZFYVE19, ZMAT2, ZMYM2, ZMYND11, ZMYND8, ZNF274, ZNF276, ZNF384, ZNF394, ZNF398, ZNF430, ZNF483, ZNF652, ZNF687, ZNF789, ZNRF2
Column: mmc12.xlsx-Sheet1-Unnamed_3

Genes (29): ASXL1, BCORL1, CBL, CEBPA, CHEK2, CSF3R, DNMT3A, FLT3, IDH1, IDH2, JAK2, KIT, NF1, NPM1, NRAS, PHF6, PTPN11, RAD21, RUNX1, SF3B1, SMC3, SRSF2, STAG2, SUZ12, TET2, TP53, U2AF1, WT1, ZRSR2
Column: mmc14.xlsx-Sheet1-Unnamed_7

Genes (36): ASXL1, BCOR, BCORL1, CBL, CEBPA, CHEK2, CRLF2, CSF3R, DNMT3A, ETV6, FLT3, GATA1, IDH1, IDH2, JAK2, KIT, NF1, NPM1, NRAS, PHF6, PIGA, PTPN11, RAD21, RUNX1, SF3B1, SMC1A, SMC3, SRSF2, STAG2, STAT5B, SUZ12, TET2, TP53, U2AF1, WT1, ZRSR2
Column: mmc16.xlsx-Sheet1-Unnamed_8

Genes (44): ASXL1, BCOR, BCORL1, BRAF, CBL, CEBPA, CHEK2, CRLF2, CSF3R, CUX1, DDX41, ETNK1, ETV6, EZH2, FLT3, GATA1, GATA2, GNB1, IKZF1, JAK1, KRAS, MPL, MYC, NF1, NPM1, NRAS, PHF6, PIGA, PRPF8, RAD21, RUNX1, SETBP1, SMC1A, STAG2, STAT3, STAT5A, STAT5B, SUZ12, TP53, U2AF1, UBA1, UBTF, WT1, ZRSR2
Column: mmc18.xlsx-Sheet1-Unnamed_4

Paper: PMC12831091
